Paper: PMC8152363
Source: Rummagene, which extracts columns of genes from supplementary tables. Genes are given as human symbols even where the study used another organism, and not in the table's order.

Column: cells-10-01002.nxml--Gene
Caption: of correlations discovered through transgenic mice studies were also valid in gastric cancer tissues (**Table 3**)  Pearson correlation between expression of KLF5 and other genes in TCGA gastric cancer studyAIM1LCDKN1CCMBLDGAT2GPRC5AGPX2JAKMIP1KRT7MPZL2PGLYRP1PRR13RASSF7SH2D4ASH3BGRL2SLC25A10TINAGL1TJP3TSPAN8
Genes (18): CDKN1C, CMBL, CRYBG2, DGAT2, GPRC5A, GPX2, JAKMIP1, KRT7, MPZL2, PGLYRP1, PRR13, RASSF7, SH2D4A, SH3BGRL2, SLC25A10, TINAGL1, TJP3, TSPAN8
